Paper: PMC5669851
Gene lists read by software from the paper's tables and supplementary files (Rummagene). Names were converted to human gene symbols, whatever the organism studied; row order is not kept.

Column: oncotarget-08-81825-s004.xls-up_TAD_vs_NA-Unnamed_13
Caption: NA tissue (fold-change≥1.5, P£0.05), among which 156 circRNAs were upregulated while 106 were downregulated (**Supplemental Table S6**)
Genes (140): AHCY, AP1M2, AP2S1, AP4S1, APP, ARFGEF3, ARSG, ASPH, ASPHD1, ATP9A, ATRIP, BAX, C1orf54, CACTIN, CARHSP1, CARMIL1, CCL24, CCSER2, CD44, CDK13, CDYL2, CFAP251, CFLAR, CLSPN, CNKSR3, CNOT11, COL1A1, COL1A2, COL6A3, COPG1, COPZ2, CREB3L2, CRPPA, CTNNA2, DENND4A, DTNA, DYRK1A, EIF2S2, ELP3, ENO1, ERI3, EZH1, FAM169A, FBXL13, FBXL4, FBXO7, FKBP5, FLNA, FMN1, GANC, GNB1, GRAMD1B, HAPSTR1, HNRNPH1, HS3ST3A1, HSPG2, HYCC1, IFI30, IL20RB, IL4R, INPP5D, ITGAL, JARID2, LDAH, MCTP1, MLLT10, MRPL38, MSR1, MT2A, MYH9, NCR1, NEK4, NMRAL1, NPEPPS, NRIP1, NSFL1C, NUP188, ODR4, PAN3, PCMT1, PDE4B, PDE8A, PGPEP1, PIGN, PKD1, PKM, PLPP1, PLXNC1, PNKD, POLR2A, POPDC1, PRB4, PROSER3, PTK2, PTPRF, PTPRM, PUM1, PUM3, RAB5C, RABGGTA, RBM27, RELL1, RFC4, RHBDD1, RNF213, RPS8, RREB1, SAMD8, SCARB1, SEC62, SECISBP2, SERINC5, SIAE, SLC1A5, SLC26A11, SLC26A7, SLC29A2, SLC8A1, SMN1, TBC1D14, TBC1D4, TBP, TDG, THBS1, TM7SF3, TMEM116, TMOD3, TOM1L2, TPRA1, TPST2, UBE2H, UBR1, UMPS, WBP2NL, WDR37, XPO6, ZEB1, ZMIZ1, ZNF10, ZZEF1

Column: oncotarget-08-81825-s004.xls-down_TAD_vs_NA-Unnamed_13
Caption: NA tissue (fold-change≥1.5, P£0.05), among which 156 circRNAs were upregulated while 106 were downregulated (**Supplemental Table S6**)
Genes (90): ABCC1, ABTB1, AFMID, AKNAD1, ANKLE2, ARHGAP10, ARPC4, ATOX1, ATP8B1, ATRN, AURKB, CCDC9, CCSER2, CMSS1, CNN1, CORO1C, CORO2A, CRIM1, CUX1, DDX17, DNAJC11, DNPH1, EEFSEC, ERC1, ESYT2, EXOC6B, FABP6, FANCA, FHIP2A, FLNA, FNDC3B, FTO, HABP4, HAGH, HNRNPA1L2, LMO7, LNX2, LRP6, LTBP2, LYL1, MAGEA3, MAP3K4, MCU, MDGA1, MYH10, MYL9, MYOCD, NDE1, NUDC, OXNAD1, PAPSS1, PDLIM5, PDXK, PEDS1, PGS1, PHF7, PHKG1, PKD2, PLCL2, PPIH, PPM1D, PRKCE, PTGES2, PUM2, QTRT2, RBM22, REEP3, RILPL1, RPL13, RPLP1, SAMD4A, SANBR, SERAC1, SLC45A4, SOX5, STARD9, STK39, TBC1D9B, TC2N, THOP1, TMEM135, UBC, UBE2D2, UNC45A, USP45, YAP1, YTHDF2, ZDHHC17, ZNF827, ZNF875
